Paper: PMC8114977
Gene lists read by software from the paper's tables and supplementary files (Rummagene). Names were converted to human gene symbols, whatever the organism studied; row order is not kept.

Column: 12906_2021_3310_MOESM4_ESM.xlsx-S4_Metascape-Coronascape-Unnamed_4
Caption: IFN, TLR, NOD, RIG, cytokine, chemokine and NFκB signaling pathways (Fig. 2, Supplementary Table **4**)  Additional file 4: Supplementary Table 4: STRING protein-protein-interaction plot and Metascape protein-protein-interaction MCODE network enrichment analysis of differentially expressed genes after Echinaforce® tincture treatment
Genes (145): ACTB ACTR3 ADAR ANXA2 B2M BIRC3 BST2 C3 CAP1 CCL2 CCL20 CCL5 CCR1 CCR2 CD14 CEACAM1 CFL1 CFLAR CIITA CX3CL1 CXCL1 CXCL10 CXCL11 CXCL2 CXCL3 CXCL8 CYLD DTX3L EDN1 EGR1 EIF2AK2 ENO1 FCGR1A FGR FMR1 FPR1 FPR2 GAPDH GBP1 GBP3 GBP4 GCA GRN GZMA HERC5 HERC6 HLA-A HLA-B HLA-C HLA-F ICAM1 IFI16 IFI27 IFI35 IFI6 IFIT1 IFIT2 IFIT3 IFITM1 IFITM2 IFITM3 IL1A IL1B IL6 IRAK2 IRF1 IRF7 IRF9 ISG15 ISG20 JUN LDHA LGALS3BP LIF LYZ MCEMP1 MNDA MOV10 MT2A MX1 MX2 MYD88 MYL6 NCF1 NEDD4 NFKB1 NFKB2 NFKBIE OAS1 OAS2 OAS3 OASL OPTN PIM1 PKM PLAC8 PLAUR PML PRF1 PSMB8 PSMB9 PSME2 PTAFR PTGS2 RELB RETN RIGI RIPK2 RNF19B RNF213 RSAD2 S100A8 S100A9 SAMHD1 SHFL SP100 SPRY2 STAT1 STAT2 TAP1 TAP2 TAPBP TGM2 TLR3 TNF TNFAIP3 TNFSF13B TNIP1 TPM3 TPM4 TRAF1 TRIM14 TRIM21 TRIM22 TRIM25 TRIM26 TRIM31 TRIM38 TRIM5 TRIM56 UBA7 UBE2L6 XAF1 YWHAG ZC3HAV1

Column: 12906_2021_3310_MOESM1_ESM.xlsx-S1-Unnamed_9
Caption: Widespread gene expression changes in monocyte THP**1**  Additional file 1: Supplementary Table 1: Differentially expressed probes (FDR < 0.05 and logFC > 0.4) after Echinaforce® tincture treatment
Genes (260): AAK1 ACSL1 ACTA2 ADAMDEC1 ADAR AGTRAP ALDH1A1 ALOX5 ALOX5AP AMD1 AOC1 AP1S2 ARHGAP5 ARHGEF3 ATP1B1 ATP2B4 BCAP29 BCL2 BCL3 BEX1 BIN1 BRI3BP BTG2 C5 CA2 CAV1 CCL2 CCL3 CCL3L3 CCL5 CCNC CCR2 CD14 CD38 CD83 CD84 CD93 CDKN2C CFC1B CKB CLSTN2 COL4A5 CPVL CRTAP CSF1R CTSD CTSV CXCL10 CXCL8 CXCR4 CYB561A3 CYP1B1 CYSLTR1 DBN1 DCANP1 DDX60 DHRS9 DOK2 DPP7 DSG2 EBF3 EEF1A1 EIF2AK2 EPSTI1 ETV5 EZH2 FAH FAM20C FAR2 FBXO6 FCER1G FCGR2A FERMT3 FEZ1 FGR FTH1 FUCA1 G6PD GABBR2 GAPT GAS6 GAS7 GCLM GMCL1 GOLGA8T GPA33 GPHRB GPR18 GPR84 GRINA GYPC HBEGF HELZ2 HIPK2 HLA-DMA HMOX1 HNRNPA1 HSD11B1 HSD17B12 HYOU1 ID2 IFI27 IFI35 IFI44 IFI44L IFI6 IFIH1 IFIT1 IFIT2 IFIT3 IFITM1 IFITM2 IFITM3 IGF2BP2 IGFBP7 IKBKE IL1B IL4I1 IL6R INSIG1 IRAG2 IRF7 IRF9 ISG15 ISG20 ITGB1 KIT KLHL5 LAMP2 LAP3 LPXN LRRC17 LRRCC1 LST1 LTC4S LY6E LYRM1 MAFB MANEA MATN2 MCEMP1 MFSD2A MLXIPL MMP9 MS4A3 MS4A6A MS4A7 MSC MT1A MT1G MT1H MT1X MT2A MX1 MX2 MYO1G MYOZ1 NAV3 NCAM2 NCF1 NCF4 NCOA7 NFKB2 NFKBIA NFKBIZ NINJ1 NKD2 NPTX1 NQO1 NREP NUCB2 OAS1 OAS2 OASL OLFML3 OLIG2 OSBPL8 OVOL2 PANX2 PARP10 PARP12 PARP14 PARP9 PCOLCE2 PFKFB4 PGD PKIB PKM PLA2G4C PLAUR PLB1 PLIN2 PPP1R15A PPP1R27 PPP4R2 PROS1 PRRG4 PTPRC RAB24 RAB8A RAD21 RBM38 REC8 RELB RGCC RGS16 RNFT1 RO60 RPL13A RTL3 S100A8 S100A9 S100P SENP6 SERPINB10 SERPINB2 SERPINE2 SHISA5 SLC2A6 SLC48A1 SLC7A7 SLPI SMC4 SMIM3 SP110 SPTLC1 SQSTM1 SRXN1 STAT1 STOX2 SUMF2 SWAP70 TAP1 TAPBP TBXAS1 TDRD7 THBD TIPARP TKT TMEM138 TMEM205 TNF TNFAIP3 TNFRSF14 TNFRSF1B TRIB3 TXNIP TXNRD1 TYMP UBE2L6 UGT3A2 USP1 VAT1 VCX VIT WARS1 XAF1 ZC3H12A ZNF644 ZNF669
